Paper: PMC9263944
Gene lists read by software from the paper's tables and supplementary files (Rummagene). Names were converted to human gene symbols, whatever the organism studied; row order is not kept.

Column: jitc-2022-004713supp002.xlsx-224_CTA-Unnamed_1
Genes (223): CT45A1, PIWIL2, LY6K, EGFR, POTED, CT47A4, RBM46, XAGE5, MAGEB5, SSX2B, CEP290, TFDP3, POTEH, TSSK6, MAGEA3, SPANXA1, GPATCH2, IL13RA2, CT45A8, BAGE3, ADAM2, ARMC3, MAGEA8, TSGA10, CT47A9, OIP5, MAGEA11, PRM1, CCDC62, NOL4, ROPN1, AKAP4, GAGE5, KDM5B, CSAG2, MAEL, LDHC, SPATA19, CT47A6, FAM133A, MAGEA12, ELOVL4, TMEFF1, GJA8, GAGE2B, CPXCR1, PASD1, GAGE8, LIPI, MAGEA6, SEMG1, CT45A2, ANKRD45, POTEE, CCDC110, CCDC33, DDX43, HSPB9, FGFR2, ADAM29, CT45A7, SPANXN1, CT45A3, CTAG2, CT45A6, ODF1, CT47B1, CT45A5, NXF2, TEX15, NXF2B, MAGEA2, SSX2, TDRD6, CTNNA2, GOLGA6L2, NUF2, GAGE12I, CIMAP1A, SPACA3, DDX53, MAGEB3, EPPIN, SPANXN3, ODF4, SYCP1, BRDT, SSX4, STAT3, GAGE2A, SPEF2, SLCO6A1, TENT5D, CT55, MAGEA1, ZNF165, IGF2BP3, TSPY1, MAGEC1, TTK, DKKL1, FATE1, SPAG4, ACRBP, MAGEB1, KIF20B, CT45A10, SPANXN4, SPANXC, MAGEA9, OTOA, XAGE2, PBK, LUZP4, SSX4B, SPANXB1, MAGEB6, BAGE, SPA17, BLTP2, TEX101, PAGE5, CSAG1, POTEC, CT47A1, SPANXN5, CTCFL, GAGE7, PRAME, MAGEB4, CT83, CT47A11, XAGE1B, GPAT2, CAGE1, KNL1, TDRD1, MAGEA2B, CSAG3, PRSS54, CT47A12, ODF2, TSPY10, TMEM108, CNOT9, MAGEA10, GAGE12G, SPANXD, HORMAD1, IHO1, PRM2, FMR1NB, GAGE1, MAGEA9B, BAGE5, FTHL17, SAGE1, IGSF11, MAGEC3, CTAG1B, CT47A8, CABYR, SPO11, POTEG, COX6B2, TPTE, DCAF12, LDHD, BCAP31, CT45A9, ACTL8, XAGE1A, ARX, XAGE3, FBXO39, SPMAP2, IL13RA1, SSX1, TLR4, PTPN20, TEX14, RSPH1, MORC1, TAF7L, RHOXF2, ROPN1L, SYCE1, BAGE4, PRSS50, CEP55, TSPY3, SPANXN2, GAGE12F, MAGEB2, CT47A7, GAGE2D, AKAP3, CT47A5, CRISP2, GAGE6, PLAC1, CT47A2, SPAG9, DPPA2, NLRP4, POTEA, SSX3, CALR3, CT47A3, MAGEH1, GAGE2C, POTEB, H2AB1, MAGEC2, MAGEA4, LEMD1, LYPD6B, CT47A10, GAGE4, SPANXA2, CTAGE1, CTAG1A, TMEFF2

Column: jitc-2022-004713supp002.xlsx-198_CTA_GTEx-198_CTAs_with_available_expression_data_from_GTEx; jitc-2022-004713supp002.xlsx-198_CTA_GTEx-Unnamed_1
Genes (198): SLCO6A1, MAGEA1, TSPY3, CTAGE1, PIWIL2, TEX15, SPMAP2, PBK, CT47A7, SPANXA2, MAGEB2, PRM2, GPATCH2, KDM5B, TFDP3, POTEA, TPTE, POTEC, GAGE2A, SSX4, OTOA, CT45A1, NXF2, DCAF12, MAGEA9B, CT45A3, POTEE, IL13RA2, SPA17, SPAG9, SPANXN2, SEMG1, IGSF11, SPANXC, MAGEA6, MAGEA4, XAGE1A, CCDC33, TSPY1, FGFR2, CSAG1, NLRP4, SPANXA1, CTNNA2, NOL4, BCAP31, DPPA2, TEX14, NUF2, GJA8, TDRD6, SSX4B, CABYR, RHOXF2, POTED, CTAG1A, TTK, TMEFF2, LIPI, MAGEA8, CT45A7, SYCP1, ODF1, TSSK6, MAGEB5, ODF2, BRDT, MAGEB3, SPANXN1, IL13RA1, PRM1, CT83, SPAG4, CT45A2, CALR3, CNOT9, LUZP4, ADAM29, XAGE5, CTAG2, MAGEB4, DDX43, PTPN20, CEP290, MAGEB6, LEMD1, EPPIN, TLR4, RSPH1, CT47A1, CIMAP1A, POTEH, SYCE1, CT55, HSPB9, SPACA3, GAGE1, OIP5, ELOVL4, MAGEC2, ROPN1L, ARMC3, PASD1, SSX1, ROPN1, TSGA10, FTHL17, CT45A5, MAGEA9, XAGE2, IHO1, MAEL, CT45A10, CEP55, CSAG3, MAGEB1, SPEF2, SPANXN5, AKAP3, NXF2B, TMEM108, FMR1NB, SPATA19, ACRBP, CT45A9, MAGEA2, PAGE5, FATE1, LDHD, EGFR, LY6K, XAGE1B, TEX101, CCDC110, GPAT2, SPANXD, XAGE3, ARX, SSX3, FAM133A, RBM46, TMEFF1, SPANXB1, CRISP2, MAGEA2B, SAGE1, TAF7L, TSPY10, FBXO39, DDX53, COX6B2, GAGE12G, CTAG1B, LDHC, CPXCR1, H2AB1, HORMAD1, MAGEH1, POTEB, ZNF165, MAGEC3, POTEG, SPO11, MORC1, PRAME, SPANXN3, MAGEA10, PRSS54, CTCFL, SSX2B, MAGEA12, ODF4, KNL1, DKKL1, AKAP4, MAGEA3, CAGE1, CT47A12, CT47A6, ACTL8, PLAC1, IGF2BP3, LYPD6B, ADAM2, GOLGA6L2, STAT3, ANKRD45, CCDC62, TENT5D, CT47B1, TDRD1, KIF20B, CSAG2, SPANXN4, BLTP2, SSX2, MAGEA11, MAGEC1

Column: jitc-2022-004713supp002.xlsx-92_CTA_GTEx-92_CTAs_specific_expressed_in_testis; jitc-2022-004713supp002.xlsx-92_CTA_GDC-92_CTAs_gene_expression_positive_ratios_in_tumors; jitc-2022-004713supp002.xlsx-top_5_positive_expression_ratio-Ranking_of_positive_gene_expression_ratios_of_92_CTAs_in_LUAD_LUSC_STAD_BRCA; jitc-2022-004713supp002.xlsx-5_CTAs_expression_level-Gene_expression_levels_of_5_CTAs_in_LUAD_LUSC_STAD_BRCA_FPKM; jitc-2022-004713supp002.xlsx-CTA-Gene
Genes (92): CT47A12, GJA8, CTAG1A, GAGE2A, DDX53, CTAG1B, CT47B1, ADAM2, TSPY1, AKAP4, TFDP3, CT83, SPANXA1, XAGE3, MAGEA11, CT47A1, GAGE1, MAGEB1, SPANXB1, SLCO6A1, MAGEB2, MAGEA6, SPO11, SPANXC, MAGEB3, MAGEA3, TSPY10, DPPA2, CPXCR1, CALR3, SPANXN5, SSX3, POTEE, POTED, SSX1, TPTE, CTCFL, PLAC1, RHOXF2, FTHL17, POTEH, PASD1, FMR1NB, POTEG, SPANXN1, CSAG3, POTEC, SPANXA2, TSPY3, CT47A6, GOLGA6L2, SSX4B, SPANXN2, SSX2B, CT47A7, CT45A3, POTEA, CAGE1, CT45A5, MAGEC1, MAGEC2, XAGE1A, CT45A2, MAGEA9B, MAGEA4, PAGE5, MAGEA10, MAGEA9, CTAGE1, CSAG2, LUZP4, NXF2, TENT5D, CT45A9, MAGEA2, CT45A7, GAGE12G, MAGEB6, SPANXN4, MAGEA1, MAGEA2B, MAGEB4, SSX2, MAGEB5, SPANXD, CIMAP1A, POTEB, NXF2B, SSX4, ODF4, XAGE1B, SPANXN3

Column: jitc-2022-004713supp002.xlsx-TOA-Gene
Genes (11): GPC3, MUC1, CALCA, EGFR, STEAP1, EZH2, TP53, WT1, AFP, PRAME, KIF20A

Column: jitc-2022-004713supp002.xlsx-TSP-Unnamed_3
Genes (74): PRB2, TNNI1, SST, FGB, CSH2, AADAC, ACTC1, PRG2, CSN1S1, FGF1, DPYS, SYNGR1, SLPI, KCNK1, TNNT2, SPP1, PCK2, APOC3, SCGN, FGG, GABBR1, TAC1, MYL1, CNR1, APOA1, PRSS2, MYH7, GAD1, RNASE1, CLDN3, CABP1, CADPS, SPAG6, SCGB2A2, PADI2, SERPINA5, SYT1, MYL2, AK1, PCDH8, GABRA5, SEMA3B, CALB1, PRSS3, GAL, CLDN4, UGT2B10, SDC1, SCGB1A1, CELA3A, NEFM, UGT1A4, ADAM23, GCG, GPR37, CHRNA1, PRSS12, CSN2, GPR137B, SV2B, ACP3, TNNC1, ADIRF, ENO3, TTN, CCK, AMY2B, CHGB, MUC4, GSTM3, CSRP3, MB, LEFTY1, CGA

Column: jitc-2022-004713supp002.xlsx-ADA-Gene
Genes (8): ATP4A, GAD2, GAD1, MYH6, COL2A1, ATP4B, PTPRN, RBP3
